Source: Rummagene, which extracts columns of genes from supplementary tables. Genes are given as human symbols even where the study used another organism, and not in the table's order.

Genes (7): GAD2, SYP, GFAP, GAPDH, AIF1, SNAP25, SYT1
Column: 41467_2025_58879_MOESM4_ESM.xlsx-Fig_4g_qPCR-Unnamed_1; 41467_2025_58879_MOESM4_ESM.xlsx-Fig5g_qPCR-Unnamed_1

Paper: PMC12044016
